Paper: PMC9036134 (part 29 of 32)
Gene lists read by software from the paper's tables and supplementary files (Rummagene). Names were converted to human gene symbols, whatever the organism studied; row order is not kept.

Column: mmc3.xlsx-TableS2-Unnamed_1
Caption: different sets of DEGs identified over time in females and males (Tables S1 and **S2**)  Table S2. Male ferrets: Differentially expression genes, related to Figure 2
Genes (636): ABHD2, ACOD1, ACOX2, ACP3, ACSF2, ACSS3, ADAMTS12, ADAP2, ADAR, ADGRF5, ADGRG6, ADORA3, ADRA1B, AEN, AFF1, AGO2, AGRN, AHSP, AKAP7, ALAS2, ALDH1A1, ALDH7A1, ALPK1, AMOTL2, AMPH, ANGPTL6, ANKFY1, ANKRD22, ANPEP, ANXA3, AOAH, APOF, AQP9, ARAP2, ARCN1, ARHGAP26, ARHGAP29, ARID5A, ARL11, ARL14, ARL5B, ASPG, ATAD1, ATF3, ATP10A, ATP6V0A1, AXL, B3GNT2, B4GALT6, BAG3, BAHCC1, BAK1, BATF2, BATF3, BCL2L14, BIRC3, BLOC1S6, BTC, BTN1A1, C11orf52, C1QB, C1QC, C1RL, C21orf91, C3orf38, C9orf72, CACNA1A, CACNA1H, CACUL1, CAPN3, CAPNS1, CASP10, CCDC127, CCDC134, CCDC18, CCDC24, CCDC40, CCL2, CCL8, CCND3, CCNE1, CCNE2, CD14, CD163, CD274, CD5L, CD81, CD86, CDA, CDH17, CDHR5, CDK17, CDKN1A, CDKN2AIP, CEBPB, CELF2, CFAP126, CFAP276, CFLAR, CGAS, CHAD, CHD1, CHI3L1, CHMP5, CHRNB1, CLDN1, CLDND1, CLEC1A, CLEC2A, CLEC2B, CLEC4G, CLEC7A, CLIC5, CLIP1, CLMP, CMPK2, CMTR1, CMTR2, CMYA5, CNOT8, CNP, CNTLN, COL21A1, COL5A2, COQ2, CORO2A, CPAMD8, CPEB3, CPEB4, CRACR2A, CREBRF, CSF3R, CSGALNACT2, CSPG5, CSRNP1, CTRL, CTSB, CTSO, CTSS, CXCL10, CXCL11, CXCL9, CYB5R1, CYB5R4, CYP11A1, CYP27B1, CYP2U1, CYTH4, DAAM2, DCBLD2, DDX60, DENND5A, DGKH, DGKI, DHX58, DMD, DOCK7, DOP1B, DPEP1, DRAM1, DTNBP1, DTX3L, DUSP4, DUSP5, DYNC1I1, DYNLT1, E2F3, EBPL, EEF1AKMT3, EFNB2, EHD1, EHD4, EIF2AK2, EIF6, ELANE, ELF1, ELMO2, ENPP4, ENTPD4, EPB41L2, EPB41L3, EPSTI1, EPX, ERAP1, ERAP2, ERBB3, ETNK1, ETV6, ETV7, EXT1, FAM13A, FAM184A, FAM234B, FAM3B, FAM78A, FAP, FAS, FCER1G, FCHSD2, FEM1C, FHAD1, FLOT1, FLVCR2, FMNL2, FMR1, FSTL3, GAB2, GADD45B, GAS6, GBP1, GCA, GCH1, GDA, GEM, GGH, GJA5, GLRX, GNB4, GNS, GPD2, GPR141, GPR31, GPR33, GPR68, GPT2, GSE1, GTF2B, HACD1, HACD4, HCAR1, HCK, HELZ2, HEPACAM2, HERC5, HERC6, HES4, HLTF, HLX, HMCN1, HPS3, HSD17B1, HSH2D, HSPH1, ICAM1, IDO1, IDO2, IER3, IFI44, IFI44L, IFIH1, IFIT2, IFIT3, IFIT5, IGF1, IGFBP4, IGSF3, IGSF6, IL13RA1, IL15, IL18RAP, IL1RAP, IL1RN, IL23A, IL27, IL4I1, ING2, INSL6, IPCEF1, IQCE, IRF1, IRF2, IRF7, IRF9, IRS1, ISG15, ISG20, ITGA10, ITGAM, ITIH2, ITPRID2, ITSN1, JAK2, JUNB, KALRN, KAT2A, KCNE3, KCNJ2, KEAP1, KIF26A, KLF6, KLHL25, KYNU, L3MBTL4, LAMA1, LAMP1, LAMP3, LAP3, LARGE1, LGALS3BP, LGALS8, LIF, LIMCH1, LIMK2, LIN7A, LIPE, LIPT2, LRP10, LTA4H, LTBR, LTC4S, LTF, LY6E, LY86, LY96, LYN, MAB21L3, MAFB, MAFF, MAGI3, MAL, MAP3K8, MARF1, MCL1, MCTP2, ME1, MEF2A, METTL1, MGAT2, MILR1, MLC1, MOB3B, MORC3, MOV10, MPST, MRAP2, MSN, MSR1, MSRB2, MX1, MX2, MXD1, MYD88, MYH11, N4BP1, NAMPT, NAP1L5, NCF1, NCMAP, NDE1, NELL2, NEURL3, NFKBIE, NKX3-1, NLRC5, NMI, NPRL3, NRP2, NT5C3A, NUAK1, NUCB1, NUP205, OAS1, OAS2, OAS3, OASL, OCRL, OLFM1, OLR1, OR51E2, ORC6, OSBP2, OSCP1, OSM, OVGP1, OXCT1, P2RY1, P2RY11, P2RY13, P2RY14, P2RY6, PADI2, PAK1, PANX1, PAPSS2, PARM1, PARP11, PARP12, PARP14, PARP15, PARP9, PCNX1, PDCD1LG2, PDE3A, PDE4B, PDGFRB, PDZD2, PDZK1IP1, PEX11B, PGM1, PGM2L1, PHF11, PHOSPHO1, PHTF1, PIK3AP1, PLEKHG6, PLOD3, PLSCR1, PLSCR3, PLSCR4, PLSCR5, PM20D2, PMFBP1, PML, PNPT1, POPDC2, PPM1N, PPP1R3B, PRDM1, PRRC2B, PRSS57, PRUNE2, PSEN2, PSMA6, PSMB10, PSMB8, PSMB9, PSME2, PTGER2, PTK2, PTK2B, PTPN1, PTPRO, PWWP2B, PYCARD, RAB32, RAB7A, RAB8A, RAD52, RAPGEFL1, RASGEF1A, RASL11A, RASSF4, RBBP6, RBM43, RBM47, RBP7, RBPMS, RERE, RET, RFT1, RGS1, RHEBL1, RICTOR, RIGI, RIMOC1, RIN2, RIPK1, RIPK2, RIPOR3, RNF138, RNF139, RNF213, RNF24, RSAD2, RTP4, S100A16, SACK1A, SAMD4A, SAMD9L, SAMHD1, SASS6, SAT1, SAXO4, SBNO2, SCARB1, SCARB2, SCLT1, SCN9A, SDC1, SDK1, SELL, SEMA3C, SEMA7A, SENP8, SERPING1, SESTD1, SFMBT1, SGMS2, SH3BGRL, SH3BP2, SHFL, SHISA5, SIDT2, SIGLEC1, SLAMF8, SLC10A6, SLC11A1, SLC13A3, SLC15A3, SLC18A2, SLC22A15, SLC22A23, SLC22A7, SLC25A29, SLC25A37, SLC25A48, SLC31A1, SLC31A2, SLC35B2, SLC35F6, SLC6A12, SLC8A1, SMAD1, SMC2, SMPD3, SMPDL3A, SMTNL1, SNX10, SNX6, SNX7, SOCS1, SP100, SPART, SPATS2L, SPRY1, STARD13, STAT1, STAT2, STAT3, STK3, STOML1, STRIP2, STX11, STX12, STX17, SULF1, SVEP1, TAB3, TAGLN, TAP1, TAPBP, TASL, TBC1D16, TBC1D2B, TBK1, TCF4, TCIRG1, TDRD7, TENM3, TENT2, TENT4A, TENT5A, TENT5C, TERF2IP, TET2, TFEC, THY1, TIAM2, TIFA, TIFAB, TJP1, TLCD1, TLR2, TLR4, TLR7, TLR8, TMBIM1, TMC5, TMCC3, TMED8, TMEM106A, TMEM116, TMEM140, TMEM255A, TMEM268, TMEM37, TMPRSS2, TNFAIP2, TNFAIP6, TNFRSF1A, TNFRSF1B, TNFSF10, TNFSF13B, TNFSF15, TNIP1, TNIP3, TOR3A, TRAFD1, TRANK1, TREM2, TREX1, TRIM10, TRIM14, TRIM21, TRIM22, TRIM25, TRIM38, TRIM56, TRMO, TRPM5, TSPAN2, TTC31, TTLL6, TTLL8, TUBB6, TXLNB, UBA7, UBE2A, UBE2L6, UGCG, UPP1, USF1, USP25, USP35, VAMP5, VAPA, VASH2, VCAM1, VCPIP1, VTA1, VWA5A, WARS1, WDFY3, WLS, XIAP, YAF2, YDJC, ZBTB16, ZC3H12C, ZC3HAV1, ZCCHC2, ZFAND4, ZNF597, ZNF710, ZNFX1, ZSWIM4

Column: mmc3.xlsx-TableS2-Unnamed_2
Caption: different sets of DEGs identified over time in females and males (Tables S1 and **S2**)  Table S2. Male ferrets: Differentially expression genes, related to Figure 2
Genes (69): ADORA2B, ANGPTL1, AXIN2, BDH2, BMPR1B, CABLES1, CCDC39, CCR8, CDHR3, CHAC1, DHRS11, DOK4, EDAR, ELMOD1, EML1, ENOSF1, GCNT3, GPC1, HOXB4, HPN, IL6, IRF6, ISLR, KCNJ11, KCNMB4, KIAA1549, KIF1A, L1CAM, LRRN4, LURAP1, MAPT, MISO1, MPZL2, MXD3, NIPAL4, NMB, NOTCH3, NPR1, NUDT12, OSBPL6, PCSK1N, PDGFB, PSD2, PTCH2, PTGS2, RAB36, RARB, RASD1, RGS2, RTN4RL1, SAMD3, SBSN, SGTB, SLC16A6, SLC29A4, SLC6A3, SMAD6, SOX8, ST6GALNAC1, TCAF1, TMEM38A, TPPP, TRIM63, UNC45B, VWA5B2, WSCD2, ZBTB47, ZFTA, ZSWIM7

Column: mmc3.xlsx-TableS2-Unnamed_4
Caption: different sets of DEGs identified over time in females and males (Tables S1 and **S2**)  Table S2. Male ferrets: Differentially expression genes, related to Figure 2
Genes (1983): ABCD1, ABCG1, ABCG4, ABHD17C, ABHD2, ABLIM2, ABR, ABTB1, ABTB3, ACADSB, ACAP2, ACER2, ACER3, ACKR5, ACOD1, ACOX2, ACP3, ACSF2, ACSL3, ACSL4, ACSS1, ACSS2, ACSS3, ACTB, ACTC1, ACTG1, ACTN1, ACTR2, ACTR3, ACVRL1, ADAMTS12, ADAMTS13, ADAP1, ADAR, ADGRE1, ADGRE3, ADGRG6, ADIPOR1, ADORA2A, ADORA3, ADRA1B, AEN, AFF1, AFTPH, AGAP1, AGBL3, AGPAT2, AGPAT4, AGTRAP, AIF1, AK7, AKAP12, AKAP6, AKIRIN1, AKIRIN2, ALAS1, ALDH1A1, ALDH1A3, ALDH3A2, ALDH3B1, ALKBH4, ALPK1, ALS2CL, AMDHD1, AMELX, AMHR2, AMPD1, AMPD3, ANAPC15, ANGPT1, ANGPTL4, ANGPTL6, ANKFY1, ANKRD22, ANKRD33B, ANKRD50, ANKS1A, ANLN, ANPEP, ANTXR2, ANXA1, ANXA11, ANXA3, ANXA4, ANXA5, ANXA7, AOAH, AP1M1, APAF1, APBA1, APBB1IP, APH1B, APLNR, APOA2, APOBR, APOF, AQP9, ARCN1, ARF3, ARF4, ARFGAP3, ARFIP1, ARG2, ARHGAP15, ARHGAP18, ARHGAP20, ARHGAP21, ARHGAP26, ARHGAP27, ARHGAP29, ARHGAP30, ARHGAP9, ARHGEF10L, ARHGEF2, ARID3A, ARID5A, ARL11, ARL14, ARL5B, ARL8A, ARPC3, ARPC4, ARPC5, ARRB1, ARRDC2, ARRDC3, ARRDC4, ARSB, ARSL, ART4, ASAH1, ASB11, ASGR2, ASIC1, ASPH, ASRGL1, ATAD1, ATAD2B, ATF3, ATF6, ATG12, ATG2A, ATG9B, ATOSB, ATP1A1, ATP1B3, ATP2C1, ATP2C2, ATP6AP1, ATP6AP2, ATP6V0A1, ATP6V0B, ATP6V0C, ATP6V0D1, ATP6V1A, ATP6V1B2, ATP6V1C1, ATP6V1F, ATP6V1G1, ATP6V1H, ATP7A, ATP7B, ATP8B4, ATP9A, ATXN1, AURKC, AVIL, AVL9, AXDND1, AXL, B2M, B3GALT2, B3GNT2, B3GNT4, B4GALT6, BACH1, BAG3, BAHCC1, BAIAP2L1, BAK1, BATF, BATF2, BATF3, BAZ1A, BAZ2A, BAZ2B, BCAM, BCAP31, BCAS2, BCL10, BCL2A1, BCL2L14, BCL2L15, BCL2L2, BCL3, BCL6, BCLAF3, BEND7, BIN3, BIRC3, BLOC1S6, BLTP3B, BLVRA, BMPR2, BMX, BNIP2, BPI, BRI3, BST1, BTBD10, BTBD7, C11orf52, C19orf25, C19orf38, C1QB, C1QC, C1QTNF12, C1RL, C1orf21, C21orf91, C3orf38, C3orf49, C5AR1, C5AR2, C7orf57, C9orf72, CAB39, CAB39L, CABCOCO1, CABP2, CACFD1, CACNA1A, CACNA1D, CACNA1H, CACNA2D4, CACNG6, CACUL1, CALCOCO2, CALD1, CAP1, CAPG, CAPN3, CAPN5, CAPN6, CAPNS1, CAPZA1, CARD19, CARD9, CARS1, CASK, CASP10, CASP7, CASP8, CASR, CAST, CATSPER2, CAV1, CAVIN2, CBARP, CBLC, CC2D2A, CCDC120, CCDC121, CCDC127, CCDC134, CCDC158, CCDC186, CCDC24, CCDC40, CCDC57, CCDC80, CCDC9B, CCL2, CCL8, CCN2, CCND3, CCNE2, CCNJ, CCNJL, CCPG1, CCR1, CCR2, CCR5, CD109, CD14, CD151, CD163, CD177, CD207, CD274, CD300E, CD300LB, CD36, CD47, CD5L, CD63, CD68, CD81, CD82, CD86, CD9, CDA, CDC42BPA, CDC42BPB, CDC6, CDH23, CDH5, CDHR5, CDK18, CDKAL1, CDKN1A, CDKN2AIP, CDKN2B, CDS1, CEACAM18, CEBPB, CELF2, CENPH, CENPW, CEP170, CERCAM, CERT1, CES2, CFAP126, CFAP251, CFAP45, CFAP99, CFL1, CFLAR, CFP, CGAS, CGNL1, CHAD, CHCHD10, CHD1, CHD5, CHFR, CHI3L1, CHMP2A, CHMP5, CHPT1, CHRM3, CHRNB1, CHST11, CHURC1, CIB1, CIB2, CIMAP1D, CKB, CLEC1B, CLEC2A, CLEC2B, CLEC4D, CLEC4E, CLEC5A, CLEC7A, CLEC9A, CLIC1, CLIP1, CLMP, CLN8, CLTA, CLU, CLVS2, CMPK2, CMTM6, CMTM7, CMTR1, CMTR2, CMYA5, CNDP2, CNIH2, CNOT8, CNP, CNPY3, COG4, COL27A1, COL4A2, COLQ, COMP, COMT, COP1, COPZ2, CORO2A, COTL1, CP, CPAMD8, CPEB4, CPNE2, CPQ, CPT1A, CPVL, CRACR2B, CREBRF, CREM, CRISPLD2, CRTAC1, CRYBG1, CSF1, CSF2RB, CSF3R, CSGALNACT2, CSPG5, CSRNP1, CST3, CSTA, CTDNEP1, CTIF, CTRL, CTSB, CTSS, CTTNBP2NL, CXCL10, CXCL11, CXCL9, CYB5R1, CYB5R4, CYBA, CYLD, CYP11A1, CYP17A1, CYP4F22, CYP4F8, CYREN, CYRIA, CYTH4, CYTIP, DAPP1, DBNDD2, DBNL, DCAF11, DCBLD1, DCBLD2, DCP2, DCST2, DCTN4, DCUN1D2, DCUN1D3, DCUN1D4, DDA1, DDAH2, DDX24, DDX60, DECR2, DEDD2, DEF8, DEGS1, DENND2B, DENND2C, DENND5A, DENND6A, DEPP1, DESI1, DGAT1, DGAT2, DGKH, DGKI, DGLUCY, DHDH, DHX16, DHX34, DHX58, DHX8, DIMT1, DMD, DMRTC2, DNAH17, DNAI4, DNAJB1, DNAJB9, DNAJC3, DNAJC6, DNASE1L3, DNM1, DNMT3B, DOCK5, DOCK7, DOCK8, DOK2, DPEP1, DPH5, DPYD, DRAM1, DRD2, DRP2, DSC1, DTNBP1, DTX2, DTX3L, DUS2, DUSP1, DUSP10, DUSP18, DUSP4, DUSP5, DYNC1I1, DYNLT1, E2F3, EAF1, EBPL, ECM1, EDEM2, EDEM3, EEF1A2, EEF1AKMT3, EEIG2, EEPD1, EFCAB14, EFCAB3, EFHC2, EFHD2, EFNB2, EGF, EGLN3, EHD1, EHD4, EHF, EIF2AK2, EIF4EBP1, EIF4G3, EIF6, ELL, ELL2, ELMO2, ELOVL1, EMC6, EMILIN2, ENG, ENO1, ENTPD4, EP300, EPB41L2, EPB41L3, EPDR1, EPG5, EPHA1, EPHA2, EPOR, EPS8, EPS8L1, EPSTI1, ERAP1, ERAP2, ERBB4, ERG, ERGIC1, ERGIC3, ERN2, ESAM, ESRRA, ETNK1, ETNK2, ETS2, ETV6, ETV7, EVI2B, EVI5L, EVPL, EXT1, F13A1, F2, F2RL3, F5, F9, FADS1, FAM110B, FAM117B, FAM13C, FAM171A1, FAM184A, FAM20C, FAM32A, FAM3B, FAM3C, FAM78B, FAP, FAS, FBH1, FBLN1, FBLN2, FBN1, FBXL5, FBXO28, FBXO6, FBXW8, FCER1G, FCHO2, FCHSD1, FCHSD2, FCRL2, FCSK, FEM1C, FGF1, FGFRL1, FGGY, FGR, FHL3, FHOD3, FILIP1, FKBP5, FLNA, FLOT1, FLT1, FLVCR2, FMN1, FMNL2, FMR1, FN1, FNDC3B, FNIP1, FNIP2, FOLR2, FOSL2, FOXO3, FOXO4, FRMD4A, FSAF1, FSCN2, FSTL3, FURIN, FXYD4, FYB1, FZD4, G0S2, GAB2, GABARAP, GABBR2, GADD45A, GADD45B, GALNT10, GAPDH, GAS2L1, GBE1, GBP1, GCA, GCHFR, GCNT1, GCNT2, GCNT7, GDA, GDE1, GDI1, GFI1B, GGH, GGT5, GIPC3, GJA5, GLIPR2, GLMP, GLRX, GLT8D2, GLTP, GLYATL2, GM2A, GMFG, GMIP, GNA13, GNA14, GNA15, GNAI2, GNAQ, GNAZ, GNB2, GNB4, GNG11, GNPAT, GNPDA1, GNS, GOLGA7B, GP1BB, GP9, GPAT3, GPAT4, GPATCH2L, GPBP1L1, GPM6B, GPR107, GPR137C, GPR141, GPR31, GPR33, GPR39, GPR68, GPR87, GPRC5B, GRAMD1A, GRID2IP, GRINA, GRIPAP1, GRK2, GRK7, GRN, GSKIP, GSN, GSR, GSS, GSTM3, GTF2B, GUCD1, GUCY1A1, GUCY1B1, H2BC26, HACD1, HACD4, HAPLN1, HAPSTR1, HAUS8, HBEGF, HBP1, HCAR1, HCFC1, HCK, HCLS1, HDAC4, HDAC5, HDC, HELZ2, HERC5, HERC6, HES4, HEXB, HFE, HGF, HGS, HIF3A, HIP1, HIPK3, HIVEP1, HIVEP3, HK1, HK3, HLF, HLTF, HLX, HM13, HMGB2, HNRNPH2, HOOK3, HORMAD1, HPN, HPS3, HPSE, HS1BP3, HS3ST1, HS3ST6, HSD17B1, HSD17B12, HSD17B14, HSF4, HSH2D, HSPB1, HSPH1, HTATIP2, HTR2A, HYCC2, HYDIN, ICAM1, ICMT, ID2, IDO1, IDO2, IER2, IER3, IFI44, IFI44L, IFIH1, IFIT2, IFIT3, IFIT5, IFNGR2, IFT20, IGF1, IGFBP4, IGSF3, IGSF6, IL10, IL10RB, IL13RA1, IL15, IL17RA, IL17RB, IL18, IL18R1, IL18RAP, IL1A, IL1R2, IL1RAP, IL1RN, IL27, IL4I1, ING2, ING4, INO80E, INPP5A, INPP5J, INPPL1, INSL6, IP6K1, IPMK, IQCE, IQCK, IQSEC1, IRAG1, IRAK3, IRF1, IRF2, IRF7, IRF9, ISG15, ISG20, IST1, ISYNA1, ITGA10, ITGA2B, ITGA6, ITGAM, ITGB1, ITGB2, ITGB5, ITGB7, ITIH2, ITM2B, ITPRID2, ITPRIP, ITPRIPL2, ITSN1, JAK2, JAM3, JUN, JUNB, KALRN, KATNAL1, KBTBD11, KBTBD12, KCNAB1, KCNC4, KCND1, KCNE3, KCNJ15, KCNJ2, KCNJ5, KCNMB1, KCNQ1, KCTD12, KCTD13, KDM5A, KDM6B, KDR, KEAP1, KIAA0513, KIF17, KIF1B, KIF24, KIF26A, KLF15, KLF5, KLF6, KLHL2, KLHL25, KLRF2, KNCN, KPNA4, KTN1, LACTB, LAMA4, LAMA5, LAMB3, LAMP1, LAMP2, LAMTOR1, LAMTOR2, LAMTOR4, LAP3, LAPTM4A, LARGE1, LARP4B, LASP1, LCN2, LCOR, LCP1, LCP2, LDLRAD3, LEPR, LGALS3BP, LGALS8, LGALSL, LIF, LIMCH1, LIMK2, LIN7A, LIPT2, LITAF, LKAAEAR1, LMAN2, LMBRD2, LMNTD2, LMO2, LMTK2, LONRF3, LPAR1, LPAR2, LPCAT2, LPGAT1, LPIN2, LPP, LRG1, LRMDA, LRP10, LRP8, LRPAP1, LRRC25, LRRC27, LRRC43, LRRC49, LRRC63, LRRC75B, LRRC8B, LRRC8D, LRRK2, LSM10, LSM6, LST1, LTBP4, LTBR, LTC4S, LTF, LY86, LY96, LYL1, LYN, LYPD4, LYRM1, LYZ, M1AP, MAB21L3, MAD2L2, MAEA, MAFB, MAFF, MAFK, MAGI3, MAL, MAP1A, MAP2K3, MAP3K11, MAP3K6, MAP3K8, MAPK13, MAPK14, MAPK3, MAPK6, MARCKSL1, MARF1, MAST2, MAST3, MATK, MATN2, MBD6, MBOAT7, MCAM, MCFD2, MCL1, MCTP2, ME1, MED13L, MED31, MEF2A, MEFV, MEIS1, MERTK, MET, METRNL, METTL9, MFAP3L, MFSD2B, MGAM, MGAT2, MGAT5B, MICALL2, MICU1, MICU3, MIDN, MIEN1, MIER1, MILR1, MINDY2, MISP, MISP3, MITF, MKNK1, MLC1, MLXIP, MMP12, MMP19, MMP25, MMP27, MMP8, MMRN1, MMUT, MOB3B, MOB3C, MOGAT1, MON1B, MORC3, MORN1, MORN5, MOSPD2, MOV10, MPDZ, MPIG6B, MPL, MPST, MPZL3, MRAP2, MRAS, MRC1, MSL1, MSL3, MSN, MSR1, MSRB2, MTA3, MTF1, MTHFD2L, MTMR10, MTMR14, MTMR3, MUL1, MVP, MX1, MX2, MXD1, MXI1, MYADM, MYD88, MYH10, MYH11, MYH9, MYL6B, MYL9, MYLK, MYLK4, MYO1D, MYO1F, MYO9B, N4BP1, NAGLU, NAIF1, NAMPT, NAP1L5, NAPA, NAV1, NBN, NBR1, NCBP2L, NCF1, NCF4, NCK2, NCKAP1, NCKIPSD, NCSTN, NDE1, NDEL1, NDFIP1, NDRG1, NECAB3, NEDD9, NELL2, NEO1, NFAM1, NFE2, NFIL3, NFKB1, NFKB2, NFKBIA, NFKBIE, NFYA, NHERF4, NIBAN2, NID1, NINJ1, NKD1, NKIRAS2, NLGN3, NLRC5, NLRP12, NMI, NOD1, NOD2, NOL3, NOS1AP, NOS3, NOSTRIN, NOTCH1, NOTCH2, NOTCH4, NPAS4, NPC2, NPFFR1, NPRL3, NPTN, NR1I3, NR4A1, NRBP2, NRGN, NRN1, NRP2, NT5C3A, NT5C3B, NTAN1, NUB1, NUCB1, NUCB2, NUDT3, NUFIP2, NUMB, NUP205, NXN, OAS1, OAS2, OAS3, OASL, OAT, OAZ2, OCRL, ODC1, OGA, OLFM1, OLR1, OMG, OPTN, OR2G6, OR51E2, ORAI2, ORAI3, OS9, OSBP2, OSBPL11, OSBPL2, OSBPL9, OSCAR, OSCP1, OSGIN1, OSGIN2, OSM, OSTM1, OTUB2, OVGP1, OXCT1, P2RX1, P2RX4, P2RY1, P2RY11, P2RY12, P2RY13, P2RY14, P2RY2, P2RY6, PACSIN2, PADI2, PAG1, PAK1, PAK2, PALM, PANK3, PANX1, PARM1, PARP11, PARP12, PARP14, PARP15, PARP3, PARP8, PARP9, PAX8, PBX1, PBX2, PCDH9, PCGF5, PCLO, PCNX1, PCYT1A, PCYT1B, PDCD1LG2, PDCD6IP, PDE3A, PDE4A, PDE4B, PDE5A, PDE9A, PDGFD, PDGFRB, PDIA3, PDK3, PDK4, PDLIM4, PDZD2, PDZD8, PDZK1IP1, PECAM1, PELI2, PEX11B, PFKFB3, PFKFB4, PGD, PGK1, PGLYRP1, PGLYRP2, PGM1, PGS1, PHACTR1, PHF11, PHF21A, PHLDB2, PHTF1, PIAS1, PICALM, PIDD1, PIK3AP1, PIK3CA, PIK3R5, PIM1, PIP4K2C, PKD2L2, PKM, PKN3, PLA2G15, PLA2G4A, PLA2G5, PLA2G7, PLAG1, PLAGL2, PLAUR, PLCD3, PLCXD2, PLD1, PLEK, PLEKHA4, PLEKHB2, PLEKHF2, PLEKHG2, PLEKHG3, PLEKHG6, PLEKHM1, PLEKHO1, PLIN2, PLIN3, PLK2, PLOD1, PLOD3, PLPPR2, PLPPR5, PLSCR1, PLSCR3, PLSCR4, PLSCR5, PLVAP, PLXNA2, PLXNA4, PLXNB3, PM20D1, PM20D2, PMFBP1, PML, PNP, PODXL2, POLR2E, POPDC2, POU2F3, PPA1, PPBP, PPL, PPM1E, PPM1H, PPM1M, PPM1N, PPP1R12C, PPP1R14A, PPP1R15B, PPP1R3B, PPP1R3D, PPP2R5C, PPP4R1, PPT1, PRAG1, PRDM1, PRDM2, PRDX5, PRELID1, PREX1, PRKAB1, PRKAG2, PRKAR1B, PRKAR2B, PRKCD, PRKG1, PROK2, PROS1, PROSER2, PRPH2, PRR13, PRR5, PRSS53, PRSS57, PRTFDC1, PRUNE2, PRXL2A, PSAP, PSEN2, PSMA5, PSMA6, PSMB10, PSMB2, PSMB8, PSMB9, PSME1, PSME2, PSME3IP1, PSTPIP1, PSTPIP2, PTAFR, PTBP3, PTCHD4, PTGER1, PTGER4, PTGIR, PTGR1, PTGS1, PTK2, PTK2B, PTPN1, PTPN12, PTPRJ, PTPRO, PTTG1IP, PWWP2B, PXN, PYCARD, PYGM, QPCT, RAB11FIP1, RAB11FIP4, RAB1A, RAB1B, RAB20, RAB21, RAB22A, RAB24, RAB27B, RAB29, RAB32, RAB39A, RAB3D, RAB5A, RAB7A, RAB8A, RAB8B, RAB9A, RABAC1, RAC2, RAD52, RALB, RALBP1, RAMP1, RAP1GAP2, RAP2C, RARA, RARG, RARRES2, RASA2, RASGEF1A, RASGRP4, RASL11A, RASSF5, RB1, RB1CC1, RBBP6, RBBP8, RBCK1, RBM43, RBM47, RBP7, RBPMS, RBPMS2, RC3H2, RDH16, REEP2, RELA, RELT, REM1, REPS2, RERE, RET, RETN, RFC2, RFT1, RGL1, RGR, RGS1, RGS18, RGS19, RGS22, RGS3, RGS6, RGS7BP, RHAG, RHBDD2, RHBDF2, RHBDL2, RHOC, RHOG, RIGI, RILPL2, RIMOC1, RINL, RIPK1, RIPK2, RIPOR3, RND3, RNF114, RNF139, RNF144B, RNF146, RNF169, RNF20, RNF212, RNF213, RNF24, RNH1, RORB, RP2, RPS6KA2, RPS6KC1, RRAGC, RRAS, RSAD2, RSPRY1, RTN2, RTP4, RUFY4, RUNDC1, RUNX2, RXFP1, RXRA, RYR1, S100A12, S100A16, S100A2, S100A4, S100A6, S100A8, S100P, SAMD4A, SAMD8, SAMD9L, SAMHD1, SAR1B, SARM1, SASS6, SAT1, SAXO4, SBNO2, SCARB1, SCARB2, SCLT1, SCN1B, SCN2A, SCN9A, SCNN1A, SCPEP1, SCUBE2, SCYL2, SDC2, SDF4, SDK1, SEC14L1, SEC14L4, SEC14L5, SEC23B, SEC24D, SEL1L3, SELL, SELP, SEMA3C, SEMA4A, SEMA4B, SEMA7A, SENP7, SENP8, SERINC1, SERINC2, SERINC3, SERPINB1, SERPINB10, SERPINE2, SERPING1, SERPINH1, SESTD1, SEZ6L2, SFXN5, SGK3, SGMS1, SGMS2, SH2B2, SH2D3A, SH2D3C, SH3BGRL, SH3BGRL2, SH3BGRL3, SH3BP2, SH3GLB1, SH3TC1, SHFL, SHOC2, SHOX2, SHROOM3, SIAE, SIDT2, SIGLEC1, SIK3, SIPA1L1, SKAP2, SLA, SLAIN2, SLAMF8, SLC10A6, SLC11A1, SLC12A9, SLC15A3, SLC16A13, SLC16A3, SLC16A7, SLC19A3, SLC22A15, SLC22A16, SLC22A23, SLC22A7, SLC24A3, SLC25A11, SLC25A20, SLC25A29, SLC25A33, SLC25A37, SLC25A48, SLC26A8, SLC2A1, SLC2A13, SLC2A6, SLC2A9, SLC30A1, SLC31A1, SLC31A2, SLC35A5, SLC35B2, SLC35F6, SLC35H1, SLC38A2, SLC3A2, SLC40A1, SLC45A4, SLC46A1, SLC4A9, SLC66A2, SLC67A1, SLC67A2, SLC6A12, SLC6A13, SLC6A4, SLC6A6, SLC7A11, SLC7A8, SLC8A1, SLC8A2, SLC9A1, SLC9A2, SLCO2A1, SLCO4C1, SLIT1, SLITRK2, SLITRK6, SLX4IP, SMAD1, SMAGP, SMC2, SMCR8, SMIM3, SMNDC1, SMOX, SMPD3, SMPDL3A, SMS, SMTN, SMTNL1, SNAP23, SNAP29, SNRNP27, SNRNP35, SNX10, SNX13, SNX16, SNX18, SNX24, SNX33, SNX6, SNX7, SOAT1, SOCS1, SOCS3, SOD3, SORL1, SORT1, SOS1, SOWAHD, SP1, SP100, SP2, SPART, SPATA6, SPATC1, SPATS2L, SPI1, SPINT1, SPMIP3, SPRY1, SPRYD3, SRC, SRD5A1, SRI, SRR, SRXN1, SSC5D, SSH2, ST3GAL2, ST3GAL6, ST6GALNAC2, ST8SIA6, STARD13, STARD5, STAT1, STAT2, STAT3, STAT5B, STBD1, STEAP4, STK17B, STK24, STK3, STK32C, STK38L, STK40, STOM, STOML1, STON2, STPG1, STRA8, STRC, STRIP1, STRIP2, STRN3, STRN4, STX11, STX12, STX17, STX18, STYK1, SUGP1, SUPT20H, SUPT4H1, SUSD6, SVEP1, SVIL, SWT1, SYCE1L, SYNDIG1L, SYNJ1, SYT11, SYT16, SYTL3, SYTL4, TAB3, TAC3, TAGAP, TAGLN, TAL1, TANGO2, TANK, TAP1, TAPBP, TAPBPL, TASL, TAX1BP3, TBC1D1, TBC1D14, TBC1D16, TBC1D2, TBC1D23, TBC1D2B, TBC1D8, TBK1, TBPL1, TBXAS1, TCF7L2, TCIRG1, TCN2, TDG, TDRD7, TDRD9, TEK, TENM2, TENM3, TENT2, TENT4A, TENT5A, TERF2IP, TET2, TEX14, TFE3, TFEC, TFPI, TG, TGFB1, TGFB1I1, TGIF2-RAB5IF, TGM7, THAP1, THAP5, THBS1, THEMIS2, THY1, TIAM2, TIFAB, TIGD2, TIMP1, TIMP3, TIRAP, TJP3, TKT, TLCD4-RWDD3, TLE3, TLN1, TLNRD1, TLR1, TLR2, TLR4, TLR5, TLR7, TLR8, TM4SF1, TM9SF2, TMBIM1, TMC5, TMCC3, TMCO4, TMCO6, TMED8, TMEM106A, TMEM11, TMEM127, TMEM140, TMEM150B, TMEM154, TMEM170B, TMEM182, TMEM184B, TMEM205, TMEM229B, TMEM26, TMEM268, TMEM37, TMEM40, TMEM45B, TMEM52B, TMEM54, TMEM59, TMEM86A, TMEM87A, TMEM92, TMOD3, TMPRSS2, TMTC4, TMX1, TNFAIP1, TNFAIP2, TNFAIP3, TNFAIP6, TNFRSF14, TNFRSF1A, TNFRSF1B, TNFSF10, TNFSF13B, TNFSF15, TNIP1, TNIP3, TNNT2, TNRC18, TNS3, TOLLIP, TOM1, TOM1L1, TOM1L2, TOMM40L, TOP1, TOR3A, TOR4A, TP53INP1, TP53INP2, TPP1, TRAF3, TRAF6, TRAFD1, TRANK1, TRAPPC5, TREM2, TREML1, TRIB1, TRIM14, TRIM21, TRIM22, TRIM24, TRIM25, TRIM38, TRIM56, TRIM8, TRIM9, TRIOBP, TRMT1L, TRPC6, TRPM1, TRPM2, TRPM5, TRPV4, TSC22D2, TSC22D3, TSEN34, TSHZ3, TSLIG3C, TSPAN14, TSPAN15, TSPAN17, TSPAN2, TSPAN31, TSPAN5, TSPAN8, TSPAN9, TSPO, TTC12, TTC16, TTC21A, TTC29, TTC31, TTC9C, TTLL2, TTLL8, TTYH3, TUBA8, TUBB1, TUBB6, TUFT1, TULP2, TULP4, TUT7, TXLNB, TXN2, TXNIP, TXNL4B, TXNRD1, TYK2, TYROBP, UBA7, UBAP1, UBE2A, UBE2D1, UBE2H, UBE2L6, UBE2Q1, UBR3, UBR4, UBXN11, UBXN2B, UGP2, UIMC1, ULK1, UNC119, UNC5A, UNC93B1, UPP1, UROS, USF1, USHBP1, USP10, USP25, USP35, USP38, USP8, VAMP5, VAPA, VASH2, VASP, VAV1, VCAM1, VCAN, VCPIP1, VLDLR, VMP1, VNN1, VPREB3, VPS26C, VPS36, VPS37C, VPS4B, VPS54, VPS9D1, VRK3, VSIG1, VSIG10, VSIG2, VSIR, VSTM2A, VTA1, VWA5A, VWCE, VWF, WARS1, WBP1, WBP1L, WDFY2, WDFY3, WDR13, WDR93, WIPF2, WLS, WNK4, WTAP, WWTR1, XDH, XIAP, XKR8, XPO1, XPO6, YAF2, YBX3, YPEL5, YTHDF3, YWHAE, YWHAG, YWHAZ, ZBBX, ZBTB16, ZBTB34, ZBTB7B, ZC3H12A, ZC3H12C, ZC3H3, ZC3HAV1, ZCCHC2, ZCWPW1, ZDHHC19, ZDHHC3, ZDHHC5, ZEB2, ZER1, ZFAND2A, ZFAND5, ZFHX3, ZFP36, ZHX1, ZNF174, ZNF217, ZNF236, ZNF274, ZNF276, ZNF333, ZNF467, ZNF512, ZNF516, ZNF597, ZNF618, ZNF697, ZNF710, ZNFX1, ZSWIM4, ZSWIM6, ZYX
